Paper: PMC8087708
Source: Rummagene, which extracts columns of genes from supplementary tables. Genes are given as human symbols even where the study used another organism, and not in the table's order.

Column: 41398_2021_Article_1378.nxml--Loci
Caption: differentially brain expressed genes (DEG) using BrainSpan RNA-seq data. Those genes represented in Table **4**  List of associated genes for each analysis (bold) and their predicted GeneMANIA interactors that were used as input for Metascape analysisNKX2-2BLKNKX6-1IAPPMAFAEGFRPAX6OLIG2PDX1SYKTRPV6TDGF1CD79BGAB1EPHA6PLCG2BLNKKITCD79ANEUROG3AREPHA5
Genes (7): DOK5, FERMT2, ATXN1, CTSB, MITF, ANGEL1, MANBA

Column: 41398_2021_Article_1378.nxml--UTMOST_Single_brain
Genes (24): LMO4, IL6, PTGES3, PDGFRB, DHX15, DKC1, SRC, TERT, CALM1, PTPRE, PAX6, OLIG2, GTPBP4, IAPP, PINX1, NKX6-1, IL6R, SHC1, CIPC, MAFA, NKX2-2, HSP90AA1, PDX1, TERF1

Column: 41398_2021_Article_1378.nxml--UTMOST_Single_Gastrointestinal
Genes (24): UBE2I, CREB3L1, LEF1, TYR, TFEC, CREB3L2, SLBP, GUSB, NKX2-2, MITF, ERI1, TFEB, OLIG2, PIAS3, TFE3, PAX6, HNRNPD, MANBA, CREB3L4, MAFA, IAPP, CREB3L3, TYRP1, NKX6-1

Column: 41398_2021_Article_1378.nxml--UTMOST_Cross_analysis
Genes (22): CD79A, EPHA6, IAPP, NKX6-1, CRIPTO, CD79B, NKX2-2, TRPV6, PAX6, OLIG2, AR, PDX1, MAFA, EGFR, EPHA5, SYK, KIT, BLNK, NEUROG3, BLK, GAB1, PLCG2
